Paper: PMC5312366
Gene lists read by software from the paper's tables and supplementary files (Rummagene). Names were converted to human gene symbols, whatever the organism studied; row order is not kept.

Column: oncotarget-07-60021-s011.xlsx-Genes-Unnamed_0
Caption: tumors of the ICGC-Drp1-High/Low groups as a Drp1-based-gene-expression-signature (≥2 fold difference, p≤0.05; n= 745, **Supplementary Table 10B**)
Genes (410): SYNGR3, TMEM65, RAB23, GNPNAT1, COL16A1, ANAPC10, EIF4EBP3, ARHGAP32, TYMP, COQ10B, LRRC37A3, GABRP, MMADHC, SNTB1, RARRES1, ME2, ADORA2B, MALL, DCPH1, COBLL1, PTPRCAP, RBMX2, PCMT1, ZBTB7C, LAT, F2RL1, GPX4, RASEF, DPP4, TBC1D9, HAPLN3, TMEM123, BSPRY, SDC1, GJB3, TMEM45B, CASP7, COPB2, KCND1, BGN, CNIH1, GFM2, CEACAM1, TBC1D10C, POLR2F, QSOX1, UBE2H, DNM2, ASRGL1, TPBG, EMP3, CD24, ELOVL5, HUS1, SLAIN2, PDE6G, GBP3, CD44, MICOS13, TRNP1, SPIN1, CD34, ADORA1, CALCRL, OCIAD2, CD6, CPXM2, MFAP3L, SREBF2, IFI27L2, FBXO6, TRIM16, FUT2, TNFRSF21, SESTD1, CST7, TP53, SLC35A1, PSTPIP1, SNAPC3, PARVG, MET, CLIC6, EPHX4, GPR160, MYORG, SLC48A1, SMIM14, CPT1B, LEPR, ABCC9, PLPP5, STXBP6, SLC67A1, PTGIR, CFB, SAP25, PKN2, CA9, TRPM4, TMEM59, FAM8A1, CD52, LRRC8A, HECW2, UBE2G1, ATP1B1, GINM1, PLEKHO1, POU5F1, SLC2A12, MUC20, GOLM2, RNF166, FUCA1, ATP11B, POSTN, ACTG2, COL8A1, RORA, LATS1, CERT1, FASN, OSR2, MECOM, PRSS23, LIMS3, LPAR3, MYL9, GALNT3, GPR157, TGFA, PPP2R1B, EGR1, ITGB8, COL7A1, IL34, HFE, TCEA1, SLC18B1, OSBPL3, PODNL1, CXCR5, ISOC1, PPME1, CRIP1, NFATC4, SPCS2, CCL5, MT1G, KLHDC10, BST1, GFPT2, PICK1, CRISPLD2, ADRA2C, ARFGEF3, ARRDC2, GTF2B, PUDP, C19orf33, C1S, CEP70, PPM1L, SASH1, SPRY3, CASP4, MXRA8, BAIAP2L2, MID1, ATF4, ZNF251, ATP1A3, LNX1, CCR7, CXCL17, CA5B, PERP, SNCG, PCOLCE, FXYD5, COMMD4, POC1B, CHCHD10, IQGAP2, MGST1, MAL2, LIMK2, CMYA5, LGALS3, NAALADL2, CLEC11A, GPR37, STARD10, INSIG1, STYK1, POU2F2, PDK3, GFPT1, FCN1, PPP1R14C, LLGL2, AEBP1, DCAF7, YIPF6, BACE2, VWA5A, MPZL2, SQLE, ACBD4, C17orf58, CMTM6, HCST, ITM2A, TOB1, TCAF2, PRSS12, DHCR7, ACAP1, PLS1, GBP4, JAML, SELPLG, PDHX, CAV2, SIAH2, FAM177A1, MAL, CD164, PI3, AIF1, CD55, CD79B, CXCL12, ANXA1, IDO1, CISD3, LDLR, POLR2A, TAGLN, CFI, ALG8, CCDC149, LYPLA1, ZNF552, SERPINE2, CPNE7, SLC39A8, FOLR2, HLX, PHF8, GBE1, PTGDS, MYO5B, MERTK, PROM2, CTSC, MT1E, RRAD, SUSD2, MRPL27, SLC31A1, FAAH, FMNL2, SYBU, LTB, ATP6V1G1, SLC44A3, MSMO1, COL1A2, MIA2, ABHD11, RGS11, TNFRSF1B, ACOX1, SSC5D, FAM149A, IRAG2, GGT6, AKAP19, TUBA4A, GAB2, SPNS2, CCDC80, RRAGD, RCAN3, C1R, MRPL50, STAT4, BMP8B, ABCE1, EBAG9, PAK1, TRIM3, ASL, SAMD4B, THY1, RAPGEF3, NIBAN2, SRP54, KCNE3, SLC2A1, TXN2, INHBA, LGALS1, GPR68, HSPB8, HDAC9, TMED5, NUPR1, MAML2, SERP1, C16orf86, PGM3, PRSS22, C2CD4B, CHL1, ZFP36, SGPP2, IGFBP4, KCNMB4, DST, JOSD2, LRRC17, ADD3, ABCD3, MOB4, EXOC5, CREB3L1, TCOF1, CHPT1, NEK6, ARFRP1, BAG2, AK1, MEGF9, COPZ2, HMCN2, ARSJ, SERINC2, DUSP1, SDSL, PTK2, GMFG, HHEX, BTN2A2, SUSD1, LFNG, INPP5F, SCOC, PAQR4, GUSB, STIM1, SPOCK2, FAM135A, LRRC55, LURAP1L, LST1, CUEDC1, MPZL3, CD14, IGSF10, IL4I1, TRIM2, LTC4S, SLC43A3, BTN3A1, DDIAS, GNAL, GPRC5A, RAB13, PRCP, HMGCR, ENPP5, RPS6KA2, NOXO1, KLK10, STS, PARVB, ZNF799, ERO1A, HSPB7, RASD1, PLBD1, MYL5, FOS, ITPRID2, CXCL1, CDC42EP1, PLCD3, PHLDA1, B4GALNT1, CFP, TBC1D30, VNN1, ABTB1, ARHGEF26, OGDH, PDGFRA, S100A1, RPS6KA3, MITF, AQP3, RMDN2, SPAG1, UPRT, SC5D, UNC13D, PTGIS, RPS19BP1

Column: oncotarget-07-60021-s011.xlsx-Genes-Unnamed_4
Caption: tumors of the ICGC-Drp1-High/Low groups as a Drp1-based-gene-expression-signature (≥2 fold difference, p≤0.05; n= 745, **Supplementary Table 10B**)
Genes (298): GLIS3, ELP3, DDAH1, PALM, QPRT, ANKRD45, HRCT1, EMILIN3, FAM110C, SLC60A2, RPS12, CMBL, ERP27, ZNF90, ZNF177, ZNF443, KLHL13, MAP2, PILRB, MKRN2, CAB39L, NIPSNAP1, NARS2, VWA2, WNT11, SLC27A5, RNASE4, RGMA, C12orf75, SLC60A1, ZNF20, RPLP2, TMEM17, IRAK1BP1, FBXO36, PCYOX1, RBP5, PKDCC, CEP126, MARK1, ERVMER34-1, NGFR, DUSP18, EPHB1, SMIM10, LRRN1, SAPCD2, MBIP, ZNF136, PPP1R3F, ZNF709, LAMTOR4, PRELP, GPR35, CABP7, SMAGP, PTCH2, EPHB6, SOX5, AGR2, ILDR2, NSUN5, MYO3B, TMPRSS3, C1QL1, ZFHX2, CADM1, COL26A1, LRRC20, AK9, PCDHB16, MN1, PGAP4, PIAS3, SLC36A4, AKAP7, FBXO27, CYB5A, RAB38, NTHL1, RHOB, C1orf115, METTL27, PIWIL4, PFKFB4, CCDC170, CCDC85B, COMMD6, CTSV, PCDHB10, NME5, MACC1, ZNF433, FAAP20, KLF4, MYCL, IL17RB, RIC3, MFAP4, ALKBH4, UBXN2A, ZNF627, MAP2K6, PIANP, CADM4, P3H2, PHKA1, DEPTOR, SLAIN1, ACP1, KIF1C, FA2H, PGGHG, MYLK3, SHANK2, POTEM, NDRG2, WNT5B, KIAA1549, SNX21, RPL3, TMEM97, CTPS2, ACVR2A, IL11RA, CPLX1, EPB41L4B, CLIP4, DIRAS3, CLUL1, VEPH1, GRIK5, TIMM29, ANG, ABCB6, ARL4D, SESN1, TGFBR3, YAP1, PTGER1, TACC2, SLC12A9, DACH1, RAB24, KLF8, FIGNL2, ZNF610, RAB39B, GATM, TSPAN6, HOXC4, COL4A4, TNNI3, MAGEE1, PCDHB13, ST6GALNAC3, HSPA4L, TSPAN1, GSTM3, CA11, SH3BGRL2, SH2D2A, DISP2, DOC2A, HAUS7, LETM2, ACADSB, ZCWPW1, IL22RA1, MAOA, ITM2C, DDHD1, ABHD1, ZNF695, ATP7B, NXPH4, ACSM3, MCF2L, ANK1, YBEY, SLC45A4, LRP11, ELN, SERPINI1, SLC19A2, MEPCE, LGI2, ESRP2, FAM169A, FSCN1, AMT, PTCH1, FLRT3, VWCE, ADGRL1, TLCD3A, KCNIP4, RBM24, NCAM1, CLTRN, RPS21, CDKL2, ANKLE1, ITGA6, GPR39, MED12L, NAT14, PLCE1, B4GALNT3, PLCB4, PLEKHG6, ATOH8, JHY, CCDC8, PLEKHG1, FUT4, PAK4, MACROD2, NTRK2, INHA, SKIDA1, ITGA10, ZNF440, VGLL4, GULP1, TEAD4, B3GNT5, RGS9, CCNG1, DNAI4, PALMD, PCDHB5, ICA1L, FNDC10, SEMA4G, FBXO17, N4BP3, CCDC24, SELENOP, JUN, CIRBP, CCDC13, BUD31, PTP4A3, PPP1R1A, STYXL1, CYP39A1, ZHX2, TMED4, MORN2, ABLIM1, CERS4, EFEMP2, FZD5, RFXANK, TOX, PCDHB14, GLYCTK, GPM6B, NOS3, GCAT, KCNH2, CAPN13, PTMS, CHIC1, FIS1, CAMK2N1, RPL13, MAP6, ENTPD2, RUNDC3B, ZNF439, SH3YL1, AP1S3, RAG1, AKR1C3, NFE2, MYO7B, PLCH1, ZBED11, MAPRE3, CCDC3, CDKN1C, C1QBP, ADM5, MTHFD2L, PLA2G6, EIF3L, ETNK1, RPL21, ATP1B2, BNIP3, MANSC1, COXFA4L2, SCNN1D, SLC45A3, CHDH, ADCY1

Column: oncotarget-07-60021.nxml--Pathway_Based_Analysis
Caption: Next, we sought to investigate whether the cell cycle association observed with Drp**1**  Comparison of genome wide correlation profile of Drp1 expression with that of the other mitochondrial fission and fusion proteins in TCGA EOC patientsGene2FIS1MFFMFN1MFN2MIEF1MIEF2OPA1
Genes (7): OPA1, MFN1, MIEF1, FIS1, MFN2, MIEF2, MFF

Column: oncotarget-07-60021-s008.xlsx-DNM1L_FIS1-Suppl_Table_7A_Leading_edge_genes_of_the_Drp1_Mff_overlapping_Cell_Cycle_pathways_present_in_Drp1_Fis1_gene_overalp
Caption: gene set being present in the correlation profile of Fis1, Mfn1, Mfn2 and Opa1 (**Supplementary Table 7**)
Genes (7): GMNN, UBE2C, PSMD14, MAD2L1, COP1, YWHAE, PSMD10

Column: oncotarget-07-60021-s008.xlsx-DNM1L_MFF-Suppl_Table_7B_Leading_edge_genes_of_the_Drp1_Mff_overlapping_Cell_Cycle_pathways_present_in_Drp1_Mff_gene_overalp
Caption: gene set being present in the correlation profile of Fis1, Mfn1, Mfn2 and Opa1 (**Supplementary Table 7**)
Genes (50): AURKA, GINS2, PSMD14, ITGB3BP, ORC6, CDC25C, LIN9, AURKB, MIS12, MAD2L1, CEP43, BUB3, DBF4, NUF2, YWHAE, CENPH, ANAPC10, SPC25, CEP70, ORC4, CENPK, DSN1, COP1, POLE2, CENPA, CDC7, PSMA1, MAPRE1, NEK2, PSMD10, CENPN, PPP2CA, PSMD1, CCNB1, BIRC5, SGO2, SKP2, MIS18A, GMNN, RFC4, CDK7, CHEK2, PSMD11, ANAPC7, DYNC1I2, NUP107, UBE2C, CDK1, CCNB2, PSMC4

Column: oncotarget-07-60021-s008.xlsx-DNM1L_MFN2-Suppl_Table_7D_Leading_edge_genes_of_the_Drp1_Mff_overlapping_Cell_Cycle_pathways_present_in_Drp1_Mfn2_gene_overalp
Caption: gene set being present in the correlation profile of Fis1, Mfn1, Mfn2 and Opa1 (**Supplementary Table 7**)
Genes (5): CEP192, NUP107, KNL1, ALMS1, CDC25C

Column: oncotarget-07-60021-s006.xlsx-Drp1_correlated_pathways-Unnamed_0
Caption: of a pathway significantly overlapping with that of the “Cell Cycle” category (Figure 3A, **Supplementary Table 5**)
Genes (163): CENPH, ZNF202, LIN9, PSMD13, TBK1, RAE1, ZNF567, PCNA, ERCC6L, MYC, NR1H2, CDC25B, UBE2G1, MCM3, GINS1, BIRC5, NEK2, PSMA6, YWHAE, PSME4, CUL2, LMNB1, RPS6KA5, EXOSC9, ORC6, CEP76, SEC61G, H2AZ1, CDC6, POLE2, CDK2, BUB1, E2F1, PSMD2, H4C3, NINL, NR1D1, CCNA1, CDC7, MIS12, SIKE1, PAIP1, CCNB2, PSMD11, MAML2, AKAP9, DDOST, C3, ZNF234, XPO1, PSMC6, SEC61A2, COP1, PSMB5, UBE2N, PSMD14, BUB1B, LGALS3, ELOC, BUB3, NUP107, GMNN, CALR, FEN1, MAX, SPSB2, RPS6KA2, TIRAP, MAPRE1, CENPO, MED20, ZNF382, CNOT2, TRAF6, PSMC4, CSNK1D, ACTR1A, MCM10, ZNF230, CDC25A, PSMC1, CENPQ, SGO1, ZNF213, UBE2F, TYMS, SKIL, CCNB1, SNRPE, GINS4, CDK1, AURKB, UBE2V2, PARP1, ZNF615, CENPA, CEP72, DSN1, MAP2K7, MCM4, KAT2A, HJURP, NDC80, CDC45, UBE2C, PSMD7, CDC25C, MIS18A, ZNF264, RRM2, SPC25, DCTN2, ZNF227, MCM8, NUF2, RNF182, ZNF577, RAD1, SYNE2, GEMIN2, SKP2, SNRPD1, UBA2, PSMD6, PSMB6, EXOSC1, ZWINT, SMC3, CENPM, SNRPG, CENPL, CKS1B, CENPK, TBL1X, PSMA2, PSMD1, DNA2, AURKA, CDK4, CENPN, HSPA2, SEC31A, PTTG1, CDCA8, MCM6, SGO2, TLR5, RFC4, TXNIP, MYBL2, CDC34, CDC20, PABPC1, CENPI, PRIM1, PLK1, ZNF154, MAPK3, POLA2, GINS2, PSMA3, UBE2E3, CCNA2
